Paper: PMC8686253
Gene lists read by software from the paper's tables and supplementary files (Rummagene). Names were converted to human gene symbols, whatever the organism studied; row order is not kept.

Column: 40246_2021_Article_372.nxml--Description
Caption: HSPB6, FBXO6, CRYAB, DNAJB4, KDELR3, and the abundances of immune cells in BLCA (Fig. **1**)  The correlation between seven UPR genes and immune cell markersGEPIARB cellCD79AMS4A1CD8+ T cellCD8BIL2RAM1 macrophagesNOS2M2 macrophagesCD209MRC1M0 macrophagesCD33ITGAXTAMCD68CD86NeutrophilFCGR3AITGAMNatural killer cellKIR3DL1Dendritic cellTHBDT cell exhaustionLAG3PD-1TregIL7RNT5ETh1 cellCCR5IL12RB1Th2 cellCCR8
Genes (23): IL12RB1, CD33, CD68, ITGAM, THBD, NOS2, FCGR3A, STIM1, ITGAX, CD79A, NT5E, LAG3, CD86, IL2RA, MRC1, KIR3DL1, CCR5, CD8B, CD209, MS4A1, CD8A, CCR8, IL7R
